Paper: PMC4055010
Source: Rummagene, which extracts columns of genes from supplementary tables. Genes are given as human symbols even where the study used another organism, and not in the table's order.

Column: scrt352-S1.doc-0-Human_Genes
Caption: post differentiation using a RNEasy Mini kit (Qiagen Inc, Hilden, Germany). A total of **1**  Additional file 1The gene-specific primer sequences for PCR amplification  Click here for file
Genes (10): ABCG2, SLC2A2, PDX1, HES1, KITLG, GAPDH, PROM1, SMN1, KRT19, SLC2A1
